Paper: PMC9238100
Source: Rummagene, which extracts columns of genes from supplementary tables. Genes are given as human symbols even where the study used another organism, and not in the table's order.

Column: 12931_2022_2081_MOESM1_ESM.docx-0-Gene
Caption: was performed as previously described [25]. The primers used are listed in Additional file **1**  Additional file 1: Table S1. List of primers used for qPCR analysis
Genes (7): CCL2, CXCL1, CXCL2, CXCL8, GAPDH, IL6, MMP2
